Paper: PMC6005738
Gene lists read by software from the paper's tables and supplementary files (Rummagene). Names were converted to human gene symbols, whatever the organism studied; row order is not kept.

Column: v1.xml-Table_1-Protein
Genes (41): FUNDC1, RAB32, MOGAT2, VDAC3, OSBPL8, CAV1, MAVS, RRBP1, PSEN2, ITPR2, ITPR1, DGAT2, MAPKAP1, VDAC2, DISC1, VDAC1, HSPA9, FATE1, GPX8, MMGT1, PACS2, ATAD3A, EMC1, OSBPL5, EMC6, EMC2, REEP1, SLC25A46, PDZD8, SYNJ2BP, RHOT1, ITPR3, STARD7, PTPN1, AMFR, TARDBP, VAPB, FUS, MFN2, FIS1, TMX1
